Paper: PMC6561722
Source: Rummagene, which extracts columns of genes from supplementary tables. Genes are given as human symbols even where the study used another organism, and not in the table's order.

Column: mmc4.xls-mRNA-RBP_occupancy-RBP
Caption: were significantly downregulated, whereas genes that collectively classify trophectoderm differentiation were upregulated (Figure 3A; **Table S3**)  Table S3. Counts per Million Values of Genes Detected by RNA-Seq in Tamoxifen-Treated Undifferentiated cTdp-43 KO mESCs Compared with Untreated Cells, Related to Figure 3
Genes (387): PTBP2, ELAVL1, U2AF2, BTF3, TOP3B, GTPBP4, SUB1, PUM1, WDR75, DHX57, SRSF10, IGF2BP2, FXR2, LUC7L3, DHX8, RPF2, NUDT21, RBM28, DIMT1, RBM47, RPL14, NAT10, NOP58, SRRM2, TRIM56, DHX9, LARP4B, DDX27, API5, RBM15B, FASN, TDRD3, MRPL1, SFPQ, NOP53, RBM34, HEATR1, SART3, HNRNPH2, BCLAF1, CEBPZ, UBAP2L, ESRP2, KHSRP, YTHDF1, ATXN2, RPS8, EIF4H, ADAR, RBM4B, EIF4G1, PABPN1, NONO, CPSF7, RBM33, PSIP1, CASC3, MRPL3, MRPL4, RBM27, SRRT, NOP2, RPS20, PNN, FASTKD4, STAU2, HNRNPF, UPF1, ZCRB1, RBM3, RBMXL1, POLR2A, RPS27A, G3BP2, HNRNPH1, RSL1D1, ZC3H7A, XRN2, AKAP8L, SAFB, RBM22, XPO5, SF3B2, FUBP3, PWP2, METTL16, AKAP8, CHERP, HSPA8, POLDIP3, YTHDC2, SF1, EEF2, EBNA1BP2, DDX47, PRPF8, NOP56, PUM2, CSTF2, ZC3H15, HNRNPA1, PDCD11, TOP1, PTCD3, EIF4B, UTP3, MRPL2, FUBP1, DNTTIP2, EIF3A, SURF6, ZCCHC3, DDX5, NOL11, HELZ, TUT7, FLNA, MPHOSPH10, PSPC1, ZC3H4, G3BP1, PCBP2, PPAN, HNRNPUL1, MOV10, FMR1, LARP4, PATL1, HNRNPC, RPL8, TUT4, PPIL4, PRRC2B, NOC3L, TCOF1, DHX36, TNPO1, SUGP2, RBM7, DDX3X, KHDRBS1, CCDC137, RBM12, PARP1, EIF5B, HNRNPD, HNRNPH3, EIF4A2, RRP8, NOP16, EIF4A1, PHF5A, PURB, MATR3, RPS5, SPEN, TSLIG3A, RBM19, DHX30, NUFIP2, MRPL27, RBM15, HNRNPU, RPS28, REXO4, YBX1, DDX21, AATF, FAM120C, MDH2, LUC7L2, ABCF1, MRPS11, SPATS2L, XRCC6, POLR2B, SYNCRIP, RPL4, NSUN2, CSDE1, SND1, PTCD1, LSM14A, MYBBP1A, MRPL45, FTSJ3, EWSR1, HDLBP, ZNFX1, LYAR, MEX3D, SRSF9, TIAL1, MRPS7, ESF1, MTDH, RPL24, CSTF2T, PCBP1, ANKHD1, GNL2, SF3B4, MTPAP, STRBP, UTP20, RPL15, DDX6, MSI2, SLTM, NKRF, HNRNPK, UTP18, SRSF2, RNPS1, SERBP1, KRR1, RRP12, RBMS1, NUCLEOLIN, ABT1, SSB, LRPPRC, RRP36, TAF15, PUF60, SUPT16H, MRPL13, POLRMT, HSPA9, HMGB2, CNBP, RBMS2, EDF1, RRS1, FBL, SNRPD1, RBM6, PRRC2C, MTHFSD, HNRNPA2B1, LARP1, NXF1, ZC3H7B, BRIX1, SRSF7, TIA1, PABPC4, UTP14A, RPS19BP1, ZC3H14, SF3A3, GNL3, THRAP3, DDX10, RPS15A, H1-2, DDX54, NGDN, SSBP1, RAN, IGF2BP1, SRSF3, EZR, FAM120A, RPUSD4, ILF3, PRKDC, RPS24, RC3H1, EIF2S2, HNRNPUL2, SNRNP70, STRAP, ZFR, CAPRIN1, RAVER1, RPL23A, HNRNPR, IMP3, UTP15, ZC3HAV1, GSPT1, DHX15, CIRBP, RPL27, TSLIG3B, BMS1, GAR1, EXOSC10, HNRNPA3, ELAVL2, LARP7, RPS12, PRDX1, RRP1, DDX1, DDX50, MRPS23, MRPS5, RBM39, MRPL15, TARDBP, EIF3C, DDX24, USP10, EIF4G3, CNOT1, EIF3D, MEX3C, PPIG, ALYREF, SARNP, AQR, RPS4X, DDX17, FASTKD2, MRPS31, SRSF6, DAZAP1, HNRNPM, RPS3, HNRNPL, PURA, RRP1B, NOP14, ATXN2L, RBM14, DDX18, ZC3H11A, IGF2BP3, RPS10, MRPL41, PTBP1, PES1, RBM10, RPL18A, TRA2A, CKAP4, SF3B1, RPL22, GRSF1, CELF1, DDX31, RBM25, TENT4B, RBM38, LSM4, SON, DDX28, EIF3G, HSP90AB1, NSUN5, MEX3B, RCC2, NOL10, YTHDF2, FXR1, R3HDM1, HNRNPAB, DDX52, SRSF1, FUS, RBM26, MEPCE, NSA2, EIF3L, MRPS24, CCDC9, RPL5, ILF2, DEK, ERAL1, HNRNPA0, DDX51, SRSF5, EIF4G2, NOLC1, DCAF13, SF3A1, AKAP1, RALY, RBM12B, XRCC5, PPIA, YTHDC1, URB1, TRA2B

Column: mmc2.xlsx-8_hours-symbol
Caption: by WNT3A, a small-molecule inhibitor of GSK3 (CHIR99021), and BMP4 (Figure 1C; Figure S1D; **Table S1**)  Table S1. Fold Change Values of Upregulated Genes following 24-h CHIR99021, WNT3A, and BMP4 Treatment of hESCs Relative to Undifferentiated Cells (t = 0), Related to Figure 2
Genes (469): SCIN, GABRB2, CDKN2C, MYO1H, SIRPB1, EDAR, RPE65, ITK, SPATA12, CREB5, PLAC8, SEMA3C, RIMBP2, CLEC3A, PID1, TCF7, CLIC5, CMKLR1, SHB, CDKN2B, FBXL13, CCIN, GDF6, ARHGEF33, UBE2QL1, DACT1, HRH1, PLEK2, BCL3, CD8B, EBF3, TBX15, LMO2, LRRC38, OLFM3, ILDR2, TIPE3, TMPRSS11E, PLXNA2, SPATA31A6, NELL1, FLNC, SOCS2, MCOLN3, ANXA8, MYLK2, IER5L, LY6G5C, ALPK2, TAPBPL, GBX2, ZNF648, HOXC13, DMBT1, CRIP1, UBXN10, CRYGN, RNASEL, ZNF774, EBF2, CRIP2, HOXB1, MPIG6B, HERC3, ACTC1, KLHDC8A, HCRTR1, NOTUM, GSC, CYP7B1, NANOS3, EN1, PRR35, SERTAD4, GRAP, MYLK4, PDE4B, PDK4, ALK, LRRC10B, CXCR2, DGKI, TMEM171, ACP3, FGF8, P2RX7, NFE2, FAM209B, PRM1, HHIPL2, DKK1, MYL3, C11orf87, HOXB9, UBD, C7orf57, LY6H, AFAP1L2, FAM167A, BNIPL, TTC29, NKX6-1, AMER3, MYOCD, GPRIN3, PCSK1, GJD2, TLR6, RBP5, DUSP10, IL15RA, PDGFC, FAM161B, FGF18, TWIST1, GADD45G, CMPK2, CNN1, SERPINE1, SMYD2, KCNK3, KL, SYNPO2L, PLPP4, NKX3-2, GDNF, DRD1, CBLN1, BMP4, AXIN2, MSX2, ISLR, ZNF705D, GPR55, PRR23D1, MIXL1, WNT3, IQCH, HBG2, SLC34A2, FILIP1L, LIPH, WNT9B, ALX1, ZNF396, CRACDL, COCH, CHAC1, HOXA1, PCDH8, TUBA3D, FFAR4, FOXP2, TBX18, SLCO2A1, GATA6, ADAMTS16, DPEP2, C11orf96, TARP, KCNMB1, CD44, DRC10, SYTL5, NPBWR1, DIO2, NR5A1, NTNG1, MCC, ADRA1B, SPAAR, FGF21, C6orf163, LTK, SMIM43, TBXT, DMRT1, ZFPM2, BAMBI, THBS1, PAG1, IL23A, GADD45B, TNFSF10, TAC1, QRFPR, RNASE4, FGFR3, WNT5B, GPC5, NKX1-2, HEG1, GREM1, INHBB, TM4SF1, NPAS2, CHRNA10, NPAS4, PKD1L1, PRKD1, ID2, FOXI1, HEY1, ZIC1, SLC6A7, FSTL5, CDH7, CHI3L1, LOXL4, PCDHB1, GLIS1, F2RL1, AMER2, CYP1B1, SYNJ2, EMP1, KRT80, ANKRD63, MYF6, TAGAP, BATF3, NPY, MAGEA11, LRRTM2, GABRA1, SLC7A11, XCL1, DOK7, WNT3A, EGR3, KCNA5, TMEM154, GPR78, BDKRB2, LY6G6F, LONRF3, APLNR, NRAP, TMPRSS13, EFNA1, PROX1, BIK, SCNN1G, WFIKKN2, ZNF365, CALHM5, PDGFB, DLX5, SPHK1, BAAT, ACADL, FURIN, CDX2, OVCH2, GDF10, KCNB1, GASK1B, RNF152, GATA2, SMC1B, HAO2, GJB2, GOLGA7B, EVX1, SP5, FZD1, BAHCC1, FBXL22, SHC2, S100Z, NIPAL4, DTNA, SLC51B, TFAP2C, HRK, CDH6, TFAP2A, LYPD6B, ASXL3, SYPL2, DNAAF8, IL6R, COMMD3, SMAD6, CCR7, LRRN2, LRRC4C, SLC39A8, SH3TC2, CFC1B, LIX1, ITGB3, JHY, RAI2, KCTD16, TMEM215, FST, ID3, APOL6, TMEM151A, ZNF503, GJB3, NPPB, CORT, FGF1, ZNF703, TNFRSF19, EMILIN2, UTS2R, PRAME, TRMT9B, SMAD9, RHOV, RBP4, KCNK13, C7, SPAG1, KLF5, ZEB2, ARHGAP20, INHBE, HOXD1, CHRNA1, CCDC170, CA2, PITX2, CDC42EP1, CA10, CD1D, CLDN18, NKD1, IL1R1, SOX14, GREM2, ACTG2, SLC6A2, ULBP1, HPGD, WT1, ADAMTS18, CACNG5, ARL4A, EOMES, FZD10, TMEM132C, PPP3CC, COL6A5, ARHGDIB, NLRC3, SLC25A45, ADAMTSL2, GPR61, EDN3, PDE4D, MAB21L4, FGF4, MSX1, PGM5, CRLF1, ATOH8, INSM1, SH3RF3, RNF148, ZNF229, ERICH2, JCAD, GNB3, WLS, CFC1, SPSB1, EGFLAM, NPAS1, RBM20, PSD4, ANXA1, NKX6-2, RASGEF1B, MBNL3, MARCHF11, SMAD7, CDX1, CD226, CFP, ELF4, DIO3, GJB6, SLC24A4, PXDC1, TNFRSF11B, PRND, SCARF2, FOXF1, LEF1, BHLHE22, MANEAL, PTH1R, HAND1, GNA15, NODAL, ANXA8L1, PKD2L1, SCN1B, RBBP8NL, SCT, WNT10B, SLC30A2, APCDD1, LCA5L, FGF17, DKK4, DLX6, LGI1, LPAR6, GPRC5A, BRDT, SGCG, NOG, DUSP8, CX3CL1, CNIH3, PAX3, SMARCA2, GAD1, TBX22, GATA3, WNT11, HHEX, GRHL3, ID4, ST8SIA4, PRRX1, SOWAHA, EGR4, GBX1, NTRK2, MTNR1A, FOXA1, ZNF596, COL9A2, FOXI3, LY6G6D, RNF43, SRARP, KRT75, TNS4, DCC, PRSS36, GATA5, FREM3, NTS, CSGALNACT1, LPO, TBX3, MAGEA2, ZFP57, SEZ6L, FOXB1, WNT8A, LMX1B, CBR3, NUPR1, NEUROG3, FAM20A, ID1, HMX1, SERPINB9, MMP10, AHNAK, PAPPA

Column: mmc2.xlsx-24_hours-symbol
Genes (884): RBP1, HEY1, FOSL2, SGCG, FANK1, SHD, TARP, PLPP4, HRH1, SEZ6L, SIGLEC6, HRK, GPR68, FGF17, ACP3, KCNH7, TBX20, CUBN, FILIP1, SLC30A1, LTK, ERBB4, TCP11L2, ATP6V1B1, ZEB2, WNT10B, CYS1, N4BP2L1, CACNA1F, CAMK2D, SLC7A11, NPAS1, LMX1B, GFRA1, FOXI1, CYP26A1, MIXL1, GPER1, MAB21L4, ANXA1, SLC1A1, BTBD8, CSDC2, CCDC170, C19orf84, EN1, HAND1, SYDE2, FZD10, MARCHF11, SLC47A1, SLC22A11, TCEA3, ACTA1, NTS, ITGA8, PAPPA, LEFTY2, CCDC92, OVOL1, GJB6, TENT5C, SPAAR, CRLF1, ADAP2, P2RY14, TBX2, RBMS2, NKX6-1, TRABD2A, RTBDN, ARSL, INSC, KCNK3, GBX2, GRM7, DKK4, SCT, CNTN3, HPGD, ROR2, GASK1B, UPK2, PRKD1, SCARF2, ADHFE1, ZAP70, JPH2, ARHGAP24, RUNX2, GPR83, CDKN2C, SAXO5, SLC9A9, STPG3, TAS1R3, TAS2R13, ERRFI1, FOXF2, CAV1, FGF18, LRRC3B, TULP2, FAM107A, PLAC1, ADAM20, BARX2, MORN3, MYEOV, TMEM154, CFP, C11orf96, COL9A2, RGMB, CD8B, TSKS, HOXA1, DKK1, HOXB1, SH2D3C, LGI1, IL12A, ZCWPW2, CST1, KCNK12, CIMAP1B, FN1, NPPB, JHY, TNS4, SPATA25, CLDN5, NBL1, MROH6, SCN1B, ERP27, TRH, DRD1, SMARCA2, CSMD1, BHLHE22, FGF21, FAM184A, CEBPD, RAPGEF3, PDGFRB, SLC39A2, BTG2, C6orf163, FOXF1, DUSP10, SAXO4, TRADD, PROS1, PABPC1L2B, GRIK3, SDR16C5, ANGPTL1, SH3RF3, CLEC3A, SMAD9, GPR37, IL1RAPL1, IRX3, CXCL1, SMAD7, COL6A6, EMILIN2, ST8SIA4, THSD7A, SLC39A8, AFAP1L2, ACVRL1, RGS6, ID4, SHB, RBP5, ANXA8L1, RBM24, NALF1, LRRC38, NR5A1, APCDD1, TAS2R19, NEBL, SLC6A16, KCTD16, CBR3, GREM2, GATA2, ID3, GATA6, TFAP2E, TRMT9B, NOTUM, GRM8, TBX3, GAD1, CD44, GPR179, PDGFB, A2M, GDF15, KLF4, SCIMP, ITGB8, NEURL1, EDN1, MSX1, ALDH1A2, TMEM229B, CRACDL, LRRC4C, MANEAL, VGLL1, PDZD2, EXPH5, ZFP57, THBS1, NDRG1, FGFR3, ICAM4, NACC2, RIPOR1, RNASE4, CCL3L3, EN2, NECTIN4, DLX6, IL6, TMPRSS13, PCDH10, TBC1D26, ELF4, VSIG1, SERPINB9, HECA, IL33, TEKT2, STARD8, BATF3, CFC1, CMKLR1, TNNI3K, SLC30A2, NFASC, TCIM, BTBD19, POU3F3, FGF14, SYNPO2L, SALL3, RPH3AL, PLA2G2A, SLIT1, TAS2R30, DPYD, RAI1, CNTFR, CCL3L1, EDAR, GAS7, BMP7, TAFA2, TPK1, RHOB, TTC29, NWD2, TMCC3, HOXD1, DNER, TLR7, CBX7, PCDH8, SDK2, PITX2, NANOS3, LIPH, LOXL4, TBC1D9, EGR3, UTS2R, RBP4, ETV2, RNF43, SYPL2, HTR1F, SLC7A14, PRSS22, LRRC10B, URAD, CD55, HNF1B, DOK6, GSTO1, ATP6V0A4, CBLN1, ZNF703, LANCL3, LMOD1, EGR1, PDK4, KRT15, FLNC, DLX3, SYCP2, SHC2, PPP1R3B, LPAR6, TCF7, CCR7, CRIP2, BARX1, RHOBTB3, C1QL4, LEF1, SOWAHB, SOFU1, FGF4, CAV2, BIN2, MUC22, AHNAK, ILDR2, EPHB3, LDLRAD4, FILIP1L, IRX2, DLL1, FOXD2, DLX2, CPZ, TMEM132E, TAS2R5, PTHLH, MYL3, GCGR, SOX17, ISM2, KCNH6, FBXL13, GCNT4, SIRPB1, AXIN2, CDSN, IER5L, OMD, HLA-DQA1, APLNR, NODAL, LONRF3, SPHK1, PIK3C2G, DACT3, ADIRF, FBLN7, TMEM86A, HOXC13, SLC17A7, HLA-DQB1, RASSF6, SCNN1G, SLFN12, FOXD3, GOLGA8G, CCN2, CHAC1, CLIC6, HES1, ECM2, ADRA1B, TAS2R14, LST1, SMAD6, HCN2, PAX3, AMY1A, FBLN5, MYL7, HS3ST1, ITGAM, PRDM1, C1QTNF4, KCNA5, GADD45G, CHD5, TAGLN, DLG2, TNFSF8, CA10, INSL3, TFAP2A, MPIG6B, TPO, DOK7, PRRX1, GATA5, HHIPL2, IZUMO1, CGB7, ZIC1, ZYG11A, CXCL14, TUBB2B, AMER2, SERPINE1, PRR23D1, TRPM2, NPAS2, BMP4, IFITM10, SP5, RNASEL, CFAP144, COL13A1, FURIN, MYH15, ALDH3B2, PTGS2, IL15RA, ELF3, NOL4, ACTC1, ANXA8, CER1, ODAD1, CST4, HHIP, EOMES, OR52A1, RAI2, FZD1, KCNN3, GSC, SMIM43, IL12RB2, INSM1, CHRD, F2RL1, ARMH1, BCL3, CCDC62, WNT3A, RBMS3, SH2D6, PSD4, COLEC12, HEG1, ASPDH, LRP4, BMPER, ADAMTS18, DNAJC22, COL11A2, DLX5, POSTN, AZU1, WNT11, ATOH8, JUN, ULBP1, CELF3, GCNT1, MYF6, ARHGAP29, KLF5, HAO2, MAGEA11, EBF2, BAMBI, FOXA2, GJB2, LILRA4, C7, TMEM225B, GUCY1B1, TBX22, UBE2QL1, CAMK2N1, PLAC8, NPY4R, OLIG2, CPT1A, CGB1, SLFN5, AMN, GPRIN3, MYCBPAP, SPATA16, ANKRD63, EFNB2, SKIDA1, FSTL5, FGF9, FUT6, ISL1, ZNF750, ARID5B, DCLK1, PDGFC, GDF6, DGKI, GBP2, SLC16A6, ATP6V0D2, GPR87, ASB5, TRIM15, CYP1B1, SEMA6D, KCNQ3, NRXN1, ZNF503, CNTN5, STOX2, MXRA5, CLEC18C, GAS2, KCTD19, GLIS1, MEGF11, CEMIP2, WNT4, BIK, GAS1, FAM131C, LY6G6F, KCNB1, GBX1, C2CD4B, MUC15, PCDH9, FAM181B, PLEK2, RNF152, OVCH2, ROM1, HTR7, DRP2, RASL10A, PITX1, SPON1, EFNA1, MSX2, P2RY8, PRR35, RNASE1, FOXC1, AADACL3, CA2, UBAP1L, INMT, SEPTIN1, SYTL5, ZNF396, PLXNC1, CYP26C1, SKAP2, GATA4, TRPV4, PPARG, FAM163B, ARHGAP40, PAG1, NDNF, SP6, CITED2, SLC7A3, ITPKA, SSTR1, SEMA3E, VGLL2, CYP26B1, PLXNA2, DUSP4, IER3, NKD1, GLRA3, CNN1, HES4, ZNF704, MOG, SLC16A8, RBBP8NL, EPN3, ASTL, WT1, CACNG5, SHOC1, GIPR, INHBB, TMEM132C, FREM3, TNFRSF19, FST, NPAP1, PCSK1, VSTM1, CCN1, GPR22, EMX1, TPRG1, RALYL, GREM1, TMEM151A, SLC40A1, COCH, LRRN2, PRAME, RAD51AP2, CACNG4, DACT1, SYNE3, MAFA, ALOX5, RBM20, TAPBPL, WNT6, CDX2, NOG, NTNG1, ANXA9, CST2, UBA7, HPCA, NCMAP, ADM, PLD1, TCAP, WNT5B, FAM167A, RAB7B, PGM5, WDR86, TRIM31, KCNA4, NR4A3, NKX6-2, MYZAP, HIC1, LILRA6, CD1D, FOXB1, ACKR2, TACSTD2, TMPRSS4, SOX14, SEMA3C, CFC1B, TRPC3, ARHGAP20, HOXB9, ZNF385D, JDP2, CLEC18B, RUNX3, ISLR, PSD2, ERVFRD-1, LYPD6B, GPR18, FOXI3, CDX1, WLS, DACH1, LRRN4, CHL1, GPR78, TMEM45B, FREM1, TAS2R20, DUSP8, PRR15L, DUOXA1, PABPC1L2A, RTN4RL1, IL11, NOSTRIN, FAM43A, NRAP, KLF9, PTH1R, ZFYVE28, PTCHD1, NAALADL2, CDC42EP1, LPXN, SLC6A4, GTF2A1L, TIPE3, PRSS36, HOXA2, ABCG4, NPY2R, HHEX, SAMD4A, FOXD1, DIO2, CLDN10, TMEM54, TINAGL1, SOWAHA, FAM20A, TFCP2L1, P2RY6, ANKRD1, NPBWR1, IL32, HMX1, DSEL, CPEB2, MBNL3, G0S2, CNTN4, GATA3, DLC1, KCNK13, DIO3, FOXB2, EGFLAM, WNT3, SPATA31A6, FADS6, TUBB2A, GSAP, KLHDC8A, CNPY1, CSRNP1, XKR4, TSSK3, TMPRSS11E, OSR1, MCC, GMPR, CLUL1, COL6A5, EBF4, RASGEF1B, ADAMTSL2, GJD2, ID1, CREB5, BHLHE40, CLIC5, FOXL1, ASIC3, WNT2B, FOS, GFI1, EPHA10, PPP3CC, HES2, GPRC5A, VIT, NKX1-2, MROH7, SOSTDC1, NFE2, RHOV, DLL4, PCDHB1, MAGEB3, P2RX7, RDH8, ABCA1, SERPINE2, ID2, ADGRD1, TWIST1, TBC1D10C, EGR4, SMYD2, FOXP2, EPHA6, FOSB, CGB2, CRIP1, IRX1, SERTAD4, CBY3, CNR1, SLC5A9, CFAP45, GDNF, DLX1, ADAMTS2, EBF3, CNTNAP2, HOXA3, ERICH2, NKX2-5, CLDN4, IL23A, SLCO2A1, GOLGA7B, PTPRH, VWA5B2, KRT80, GADD45B, MAP3K5, IFIT2, NEU4, DDN, NEUROG3, SUN2, PROX1, RIN3, TXNRD2, NRXN3, RUNX1, YPEL2, FGF8, CDHR5, LMO2, LPA, SYT7, PRR4, GNB3, SGK1, ZMYND12, ACADL, GRHL3, TBXT, SLC6A1, CGB8, GJB3, ACE, NTRK2, CDKN2B, LRRTM2, SLC51B, TNFRSF11B, BAHCC1, RBM44, ADAMTSL3, LIX1, ALK, TRPM1, NEUROG2, SPAG6, IL1R1, SLC24A4, DTNA, WNT9B, EVX1, NR2F2, GABRB2, SLC6A2, NKX3-2, MSGN1, TFAP2C, PRMT8, PEAR1, PDZRN4, NPAS4, RGS9, SLC6A7, POU4F1, BDKRB2, ATP2B2, GRAMD1C, DMRTA2, AMOTL2, S1PR1, RDH16, SIX3, DUSP2, KL, DNAH6, RGS11, CFAP221, COL11A1, PPP1R16B, GAB3, RASSF9, PZP, CTF1, PMAIP1, BNIPL, FOXA1, AZIN2, TMEM215, CMPK2, TSLP
